Paper: PMC11439724
Gene lists read by software from the paper's tables and supplementary files (Rummagene). Names were converted to human gene symbols, whatever the organism studied; row order is not kept.

Column: DataSheet1.pdf-32-Unnamed_0
Genes (28): ACTR1B AP1S3 AP2M1 ARF1 CAPZA1 CAPZB CENPE CTSE CTSS DCTN1 DYNC1I2 DYNC1LI1 FCER1G FCGR2B HSPA4 HSPA6 KIF15 KIF2A KIF2C KIF3A KIF3C KIFAP3 PIKFYVE RAB7A SEC13 SEC24B SEC24D SEC31A

Column: DataSheet1.pdf-33-SEC24A
Genes (30): CANX CD74 DCTN4 HLA-A HLA-B HLA-C HLA-DMA HLA-DMB HLA-DOA HLA-DOB HLA-DPA1 HLA-DPB1 HLA-DQA1 HLA-DQA2 HLA-DQB1 HLA-DQB2 HLA-DRA HLA-DRB1 HLA-DRB5 HLA-E HLA-F HLA-G HSPA1A HSPA1B HSPA1L KIF4B TAP1 TAP2 TAPBP TREM2

Column: DataSheet1.pdf-34-AP1S1
Genes (30): ACTR1A AP1S2 AP2A2 CAPZA2 CAPZA3 CLTA CTSD CTSF CTSL CTSV DCTN2 DCTN3 DCTN6 DYNLL1 HSPA5 HSPA8 KIF11 KIF18A KIF4A KIF5A KLC2 LAG3 PSME1 PSME2 RACGAP1 SEC23A SEC24C SH3GL2 SPTBN2 TRAF6

Column: DataSheet1.pdf-35-HSPA2
Genes (30): AP1B1 AP1G1 AP1M1 AP1M2 AP2A1 AP2B1 AP2S1 B2M CALR CIITA CLTC DCTN5 DNM2 DYNC1H1 DYNC1LI2 DYNLL2 IFI30 KIF22 KIF23 KIF26A KIF2B KIF3B KLC1 LGMN OSBPL1A PDIA3 PSME3 PYCARD RILP THBS1

Column: DataSheet1.pdf-36-Unnamed_0; DataSheet1.pdf-40-Unnamed_0; DataSheet1.pdf-44-Unnamed_0; DataSheet1.pdf-48-Unnamed_0; DataSheet1.pdf-52-Unnamed_0
Genes (29): ACTR1B AP1S3 AP2M1 ARF1 CAPZA1 CAPZB CENPE CTSE CTSS DCTN1 DYNC1I2 DYNC1LI1 FCER1G FCGR2B HSPA4 HSPA6 KIF15 KIF2A KIF2C KIF3A KIF3C KIFAP3 PIKFYVE RAB7A SAR1B SEC13 SEC24B SEC24D SEC31A

Column: DataSheet1.pdf-37-CD74; DataSheet1.pdf-41-CD74; DataSheet1.pdf-45-CD74; DataSheet1.pdf-49-CD74; DataSheet1.pdf-53-CD74
Genes (30): CANX DCTN4 DYNC1I1 HLA-A HLA-B HLA-C HLA-DMA HLA-DMB HLA-DOA HLA-DOB HLA-DPA1 HLA-DPB1 HLA-DQA1 HLA-DQA2 HLA-DQB1 HLA-DQB2 HLA-DRA HLA-DRB1 HLA-DRB5 HLA-E HLA-F HLA-G HSPA1A HSPA1B HSPA1L KIF4B TAP1 TAP2 TAPBP TREM2

Column: DataSheet1.pdf-38-CAPZA2; DataSheet1.pdf-42-CAPZA2; DataSheet1.pdf-46-CAPZA2; DataSheet1.pdf-50-CAPZA2; DataSheet1.pdf-54-CAPZA2
Genes (30): ACTR10 ACTR1A AP1S2 AP2A2 CAPZA3 CLTA CTSD CTSF CTSL CTSV DCTN2 DCTN3 DCTN6 DYNLL1 HSPA5 HSPA8 KIF11 KIF18A KIF4A KIF5A KLC2 LAG3 PSME1 PSME2 RACGAP1 SEC23A SEC24C SH3GL2 SPTBN2 TRAF6

Column: DataSheet1.pdf-39-LGMN; DataSheet1.pdf-43-LGMN; DataSheet1.pdf-47-LGMN; DataSheet1.pdf-51-LGMN; DataSheet1.pdf-55-LGMN
Genes (29): AP1B1 AP1G1 AP1M1 AP1M2 AP2A1 AP2B1 AP2S1 B2M CALR CIITA CLTC DCTN5 DNM2 DYNC1H1 DYNC1LI2 DYNLL2 IFI30 KIF22 KIF23 KIF26A KIF2B KIF3B KLC1 OSBPL1A PDIA3 PSME3 PYCARD RILP THBS1
